Paper: PMC13626845
Gene lists read by software from the paper's tables and supplementary files (Rummagene). Names were converted to human gene symbols, whatever the organism studied; row order is not kept.

Column: jci-136-201331-s007.pdf-0-Gene
Genes (29): ASH2L, ATP6V1B2, AZIN1, C8orf33, COPS5, DCTN6, EIF3E, ELP3, FGFR1, GPAA1, IQANK1, MAFA, MED30, MROH6, NRBP2, POP1, RAB2A, RAD21, RHPN1, RPL7, RPL8, RPS20, RRS1, TERF1, TOP1MT, UBE2W, UTP23, VPS28, ZNF623

Column: jci-136-201331-s007.pdf-0-Gene_1
Genes (28): ANK1, C8orf76, CHMP7, DEFB136, DKK4, DSCC1, EXOSC4, EXT1, FAM86B1, GINS4, GLI4, INTS9, KIFC2, LETM2, MCM4, MYC, PABPC1, POLB, PSD3, PTK2, PUF60, REEP4, RPL30, SDC2, UBR5, USP17L4, VCPIP1, ZFP41
